Paper: PMC7532371
Source: Rummagene, which extracts columns of genes from supplementary tables. Genes are given as human symbols even where the study used another organism, and not in the table's order.

Column: BMRI2020-1353516.nxml--Gene_symbol
Caption: highly associated with CMT based on MCODE clusters. These 30 genes are listed in **Table 2**  Genes included in CMT top three specific PPI networks but not in the CMTgsetMTMR1AATKHSF1PNISRHSPB6CRYABHSPA4STUB1MLF2HSP90AB1SQSTM1MAGED1IRAK1EGFRSNW1CDC5LPKN1DYNLT1GRB2NINLDCTN5BICD2SCLT1ACTR1AMAPRE1NINDCTN4HSP90AA1CNTRLTMEM17
Genes (30): LMTK1, SQSTM1, DCTN5, SNW1, CRYAB, MAPRE1, HSPB6, CDC5L, CNTRL, NINL, SCLT1, GRB2, PKN1, BICD2, DCTN4, NIN, PNISR, HSP90AB1, MLF2, HSPA4, HSF1, ACTR1A, STUB1, DYNLT1, MTMR1, IRAK1, MAGED1, EGFR, TMEM17, HSP90AA1

Column: 1353516.f1.doc-0-Gene_symbol
Caption: Supplemental Table 1: list of genes associated with Charcot-Marie-Tooth Disease. Supplemental Table 2: Gene Ontology and biological process terms enriched in CMT-related genes  Click here for additional data file
Genes (99): GDAP1, YARS1, MID2, MPZ, FBLN5, TUBA8, DGAT2, WARS1, PFN2, HINT1, PRX, FGF13, HADHB, MPV17, DHTKD1, POLG, ATP1A1, DCTN1, COX6A1, LITAF, TTR, DNM2, LMNA, MICAL1, GAN, COX10, FIG4, NDRG1, MED25, DNAJB2, DYNC1H1, KIF1B, SPTLC2, SOD1, VCP, RAB7A, REEP1, BSCL2, KIF5A, HSPB1, SOX10, SBF2, PDK3, HK1, PRPS1, DCTN2, DNMT1, KARS1, IGHMBP2, SETX, JPH1, LRSAM1, PNKP, SPTLC1, HARS1, CTDP1, MME, TRPV4, SLC25A46, MORC2, ARHGEF10, NEFL, GARS1, SPG11, AARS1, HSPB8, PLEKHG5, NEFH, AIFM1, NAGLU, SLC12A6, INF2, MCM3AP, TFG, SIGMAR1, MARS1, GNB4, ABHD12, FGD4, SGPL1, SBF1, MTMR2, ATP7A, SCN9A, PTRH2, BAG3, SH3TC2, HSPB3, SCO2, SURF1, COA7, PMP22, EGR2, DRP2, TRIM2, CNTNAP1, GJB1, GAMT, MFN2
